Source: Rummagene, which extracts columns of genes from supplementary tables. Genes are given as human symbols even where the study used another organism, and not in the table's order.

Genes (318): PPP1R1B, CD40, PPP1R15A, B2M, MOV10, PNPT1, SHISA5, HHLA2, TNFSF15, SEMA3A, ZCWPW1, IL27, HERC6, NFIL3, TRIM56, TEC, SLC2A12, ZC3HAV1, PPM1K, SMAGP, SULT1C4, CMTR1, HLA-DOB, XKR9, P4HA1, IFIH1, HK2, NAMPT, TCIRG1, TRIM26, TNFAIP3, PXK, MBNL2, TMEM140, NMI, NEURL3, GCNT4, SAMD9, PI4K2B, TENT5A, BID, CEP152, OASL, IRS1, RNASEL, HLA-DRA, VWA5A, SAT1, MYC, DUSP15, C21orf91, IL15, IL22RA1, ANGPT1, IFI44, RIGI, SLFN14, IFIT5, ZBED1, GATA3, APOBEC1, FCGR1A, PRAG1, PSMB10, TTC31, ATF3, TRIM25, ZNFX1, RSAD2, IL1RAP, ERAP2, FRK, CASP10, MT-ND5, TICAM1, SLN, CD86, AP1S3, ISG20, NABP1, ZFP36, UBA7, ZC3H12C, MX1, NUPR1, PGCKA1, TNFSF10, NR4A2, CCR7, MXD1, SLC15A3, CCN1, PIK3AP1, ADAR, FIBIN, EHF, PCP4L1, PRDM1, EPSTI1, MORC3, DAPP1, ISG15, BTG2, CASP7, PLEKHA4, FLT3LG, DAXX, IFI44L, EHD4, TACSTD2, STX11, FILIP1L, ICAM1, MT-ND4, TOR3A, NLRC5, SMARCA1, IFNL3, SP110, PARP3, TAPBPL, BIRC3, TIPARP, RHBDD1, TRIM22, CCDC80, ZBTB5, GATA6, DUSP1, NBN, MAP3K8, KHNYN, SH2B3, PSMB8, OGFR, PLSCR1, TFPI2, SLC25A28, RCSD1, CD274, TNFSF13B, UNC93B1, PAQR7, USP18, ZHX2, ARID5A, TAP1, LY6D, PALM2AKAP2, LLGL2, CHSY1, IL7, DLX1, RASGEF1B, GALNT5, ABCD4, TDRD7, ZFP36L1, RIPK2, ANKRD35, B3GNT5, PIM1, PLK2, TGFB3, E2F2, DTX3L, TREX1, UBE2L6, NUAK2, OLR1, SGPP2, SERPING1, LGALS3BP, ERAP1, ADAMTS17, C1R, CSF1, HIVEP2, PHF11, RNF152, C3, AMOTL2, IL10RB, SPSB1, CARD11, SCML4, TCF7L2, IFI6, TXNIP, PARP14, OTUD4, TMPRSS11F, REC8, ARRDC4, CD74, PLSCR3, PRRG4, STAT2, IRF1, MX2, ZBP1, CNP, CDHR4, PARP9, BST2, IFITM3, ARL5B, CTSO, PIGR, BCL2L14, RFX5, EREG, SETX, MYO1G, C11orf65, CXCL10, GMPR, IRF7, DUSP5, SETDB2, ATAD1, C2, IFI35, MISP, CCL5, CDHR5, OAS2, TRIM38, EXOC3L4, SHFL, APOH, GM2A, SLC25A25, APOBEC3B, HBEGF, FBXO39, CIITA, IQSEC2, TAGAP, SLC2A6, MT-ND4L, ETV7, TRIM14, NR4A3, STAT1, PDCD1, IFNL1, GFOD1, ZCCHC2, ANKRD37, HES4, RNF19B, NKX3-1, IZUMO1R, NFKBIZ, CLIC5, ADCY4, CYP1A1, C1S, SOCS1, MAFF, DHX58, NUB1, SOWAHB, TNFSF9, FAS, TTC9, USHBP1, FOXS1, PPP4R4, GBP2, GADD45B, PSMB9, GPR183, AGRN, DDX60, TMEM106A, MAFK, RAP2B, DAPK2, IRF2, RND3, BATF2, PRICKLE1, SERTAD1, CCN2, PML, TRIM21, C6orf132, ETV6, PLAC8, RHBDF2, CREB5, PCDH18, PARP11, NFKBIE, IFIT1, LRATD1, SMCHD1, SIX1, PTPRZ1, RNF24, IGFBP4, HSH2D, NOCT, MFSD12, ASPHD2, PMAIP1, DLC1, ERRFI1, HERC5, TAPBP, AKAP7, BLNK, AREG, STOML1, TRANK1, IL12A
Column: ppat.1010113.s016.xlsx-File_3A_DEG1_diff_gene_0_05_1-Unnamed_13
Caption: RNA isolated from uninfected and TGEV-infected TMEM41B KO and WT cells (Sheets A-D in **S3 Data**)  Differential gene expression analysis derived from RNA-seq.(XLSX)  Click here for additional data file

Genes (581): IFIT5, CFD, CFAP70, ALOX15, HAO2, KLC2, DAAM2, SGK2, RIN1, ALPL, PSD2, SGK1, CCL2, MITF, ZCCHC2, ATP6V0A1, CLDN2, F5, ISG20, VWA3A, NEUROG2, RNF24, ASB15, RAI14, SKOR1, PLAUR, TEKT1, LGALS3BP, LRFN4, HES4, MX2, MT-ATP6, IQUB, SPATA6L, EXT1, NEURL3, RBL2, DRD3, TMEM150A, SLC41A1, MT-ND4L, CFAP251, SLCO2B1, F12, RSPH4A, AKR1D1, ERAP2, SHFL, DLX1, CFAP54, STPG1, SLC7A3, NKX3-1, DTX3L, LRRC23, MT-ND6, COL28A1, MAFK, TH, FAM81B, CAPN15, CHSY1, MARCKSL1, C22orf23, CRYZ, HHLA2, TSLIG3C, APOH, OLR1, BRSK2, DHX58, TMEM52, GALNT6, ZEB2, EPSTI1, CFAP276, FGL2, ATOSA, ETV5, GFOD1, CCND1, ABCC2, PDE2A, PINK1, MGLL, TF, PNP, WNT5A, TENT5C, LRRN3, OASL, C1S, CHAC1, HABP2, RIGI, TRIM22, CCN4, RPGRIP1L, TINAGL1, BBS10, SPA17, TCIRG1, LRRC3, PHLDA1, ARHGAP24, ELK3, CDKL2, RELT, C11orf52, SLC38A3, IRF7, GJB1, PARP9, AXIN2, TREX1, SPRY2, PPARGC1A, ROBO3, EXOC3L4, PHTF1, TGM2, NGFR, CYTH4, KIF21B, SLC15A3, OAS2, APOA4, RIBC1, SLC17A2, PANK1, DCLK1, GNG3, STARD6, HMOX1, TRIM25, PLEKHA4, SPEF1, MFSD12, B3GNT4, LCA5, VWA3B, DHRS9, ADGRG7, NQO1, CFAP95, GPR4, NOTCH4, RFX3, RSAD2, BCAS1, SLC17A7, MAFG, BMF, ACE2, CLDN6, ALDH3A1, ZBP1, SKIDA1, NPC1L1, FJX1, ENC1, NXPH3, MACC1, EXPH5, WDR93, GREM1, DNAAF1, SLC31A2, VGF, PPIL6, ZAN, ESPN, IGFBP5, EFCAB12, SNAI1, EPCIP, CLRN3, PALM2AKAP2, ADAMTS14, NLRP3, SELENOP, MT-CYB, ZBBX, ABCA13, FPGT, PIGR, P2RY2, LRP2, PHLPP1, DNAAF6, CLDN3, PKHD1, CXCL14, BMX, ETV7, LRGUK, CCDC28B, PPP4R4, KCNJ16, SLC7A2, PLK3, CFAP73, ZNF782, LDLRAD4, DNAI7, DNALI1, NRGN, FBXO39, MOV10, ZC3HAV1, SESN1, ADAR, FA2H, FLT3LG, TMEM171, SLC13A1, CDC42EP5, SLC34A1, MNS1, IER3, SLCO4A1, PLAT, APLN, TNFSF10, C2orf72, PLAC8, PLK2, SCGN, PTPN22, IZUMO1R, EDN1, MORN5, HERC6, PLXDC2, FAXDC2, CREB3L3, JAK3, ZCWPW1, FRMD4B, MAML2, HGH1, CIITA, DUSP8, SOAT2, DEGS2, CLDN9, CCN3, KLHDC7A, WWTR1, DDX60, CAPS2, TMEM117, ANPEP, RASGEF1A, MESP2, SPTBN5, TMEM151A, TTC23L, REEP6, NIM1K, KAT2B, ID1, IFI44, DRC2, CFAP58, GOLGA7B, RGCC, MYO5C, CFAP61, SEMA6A, FLVCR2, PTK6, EREG, TAP1, OGFR, DGKD, PML, IGSF11, AMT, CHST4, KATNAL2, LGR4, COL14A1, GATA2, ASB9, DNAH3, NLRC5, TBC1D2, TCIM, CALML4, HSH2D, PCK1, TNS4, ZBED1, EFHC1, LRP2BP, ADGRB1, MCL1, BATF2, LIPG, SOX6, TLX3, PPM1J, C1R, EFHD1, MAK, CPEB4, PDP1, FMO5, ARG1, BNC2, BID, DNAJC12, SLC46A3, ARID5A, ATP6V1B1, SMOX, STAT1, MOB3B, AREG, CD74, GLB1L, FGD4, IRS1, NR2F1, NFATC4, TRIM50, CTSC, PDZK1, FAM81A, ZNF331, DYNLT4, GSTA2, DNAI2, TNFSF9, CCDC146, BST2, AMBP, SSBP2, SESN3, DLGAP1, GRID2, IFIT1, MEIS1, LRRIQ1, GCLC, DNAI3, ZFP62, THAP2, IL1A, ISLR, SLC16A12, CHDH, SLC1A2, ZNF598, INKA1, TEX14, DAB2, CDHR4, RFX2, GLCCI1, FCGR1A, ENTPD1, LYST, IL18, DUSP6, LURAP1, PRR15L, CXCL10, CNP, SAMD9, FBXO32, PDCD1, SMAD9, SOWAHA, TSPAN1, DRC9, SLC5A2, DIXDC1, HNF1B, LIMK1, RSPH14, TCOF1, IL6, STON2, DZANK1, KLHL24, SPATA17, KLHDC9, TTLL6, PAPLN, AVIL, UPP1, PLET1, C16orf46, CYP7A1, STRA6, RUNDC3B, SLC2A6, AGBL2, CASP1, RAB7B, CDKN1A, MFSD2A, MORC3, CCDC148, ETV4, RELN, TNFSF13B, SLC22A2, SH2B2, TRMT61A, GRIN2A, CATIP, KIAA2012, SLC35E4, FHAD1, GXYLT1, SLC25A11, SOX9, LHFPL2, EPHX1, SCEL, CCDC39, ONECUT1, NREP, RAB17, TMEM154, ADAMTSL4, GATA3, LRRC46, DUSP4, DZIP3, JHY, MAFF, TMCC2, CFAP52, AK7, SHISA5, MAPK8IP2, ZNFX1, FOXS1, DAO, TXNDC16, MX1, ECM1, TSPYL4, IFITM3, DNAH7, LRRC51, SLC3A1, DNAI4, GBP2, STAT2, DRD1, MT-ND2, NYAP2, ZBTB32, MNDA, FBXL13, SPRY1, RRP7A, CDH16, ERRFI1, TMEM35B, LRRC24, CNBD2, DNAH17, GNAS, MT-ND1, SOCS1, ZFC3H1, PDZD9, TMEM106A, TREH, NHERF4, PMAIP1, PACRG, FOLR2, TNFSF15, SELENBP1, ISG15, ANKS4B, PSMB9, CCR7, SLC25A28, RNASEK, PRICKLE1, GPX3, LIG4, CAPSL, ENO4, MAPK7, ABAT, RAP2B, C6orf132, DNAJB13, DAXX, TSNAXIP1, GDF15, SAPCD2, PLSCR3, PARP15, GNAO1, PADI1, CD99, AGMAT, ITGA3, TPM1, DIO1, MEIG1, GPBAR1, PARP12, FAM171A2, DUSP5, ZC2HC1C, PLAU, LRIG3, CISH, EPHA2, S100A8, ST3GAL2, CLDN8, HVCN1, IGFBP4, CSF1, ARL4C, ATL1, IDO1, S100A9, SAXO2, TAGAP, SEMA7A, PRDM1, CPEB3, USP18, TRIM21, ACP5, APOBEC1, ITGB8, ZFP36, PKNOX2, NIPAL3, VWA5A, RASSF6, SLC17A3, TNFRSF12A, IFIT2, PHLDA2, MAP3K13, PTGER4, TEAD3, FMNL3, MAP1A, WNT6, FANK1, FOSL1, SLC25A22, TRIM26, IP6K3, PPP1R18, UBE2L6, GABRP, RSPH1, RASGRP2, MLF1, IFI6, HES7, DHRS3, SETX, MALL, SLC7A7, IL16, REC8, GJA1, SLC45A3, LRRC9, RHBDF2, LMO2, SERTAD1, ZNF630
Column: ppat.1010113.s016.xlsx-File_3B_DEG2_diff_gene_0_05_1-Unnamed_13

Genes (930): CPB2, CIMIP6, RTL5, PTGES3L, C21orf91, TFB2M, PRTG, LDLRAD4, MAPK8IP2, SIVA1, EYA2, ERAP2, GLIS1, C4BPA, CPEB4, EEF1A2, ACBD7, SORBS2, AIF1, STMN3, DHX58, MAP3K12, MXI1, COLEC12, FGD3, WNT7A, CYP2U1, NCCRP1, ZC3HAV1, S100A12, DDR2, MYL9, GRID2, SLC5A2, NRGN, B2M, SCAND1, CFAP69, SLC6A12, PITX2, SEMA6D, NFIL3, PAQR7, SLC7A3, SNCG, TMEM145, CHST3, ZNF483, KCNJ2, MT-ND2, TNNT1, PPP1R3C, VPS13C, CHRNB4, PIP5K1C, DRD3, EGLN3, ZNFX1, MARCHF3, HECTD2, GLCCI1, CXXC5, NUMBL, TMEM252, ATF3, IGFBP2, GRIK5, SLC3A1, KIF21B, CXCL10, NLRC3, ARHGAP24, LRFN1, ISG20, GLIS2, CATIP, ADAMTS9, MAB21L3, LXN, LMTK1, C1QTNF1, LEF1, RNF24, MCCD1, CARNS1, BARX2, FMOD, TANC2, IRAK3, HABP2, FAM124A, NLRC5, TXNRD3, THAP9, CEL, GULP1, PKDCC, MAT1A, STYK1, SMAD7, LIX1L, FRMD1, ASS1, C1R, MFSD1, TMEM92, F5, CAVIN2, FLT3, TUBA4A, HNF4G, PLOD1, NACC2, KLHDC7A, DAO, KCNK17, PARP9, SP9, DAB2, LGALS3BP, ANXA13, SHFL, WDR72, IGFBP7, ITGA1, GPRIN3, PIANP, BCAR1, SLC4A4, CLRN3, RNF144B, SEMA4C, JAK3, TEDC1, DCDC2, TNFRSF1B, LATS2, NRP1, FZD1, DOCK11, MYRF, TAGLN, CXCL14, DYDC2, RCBTB1, NFKBIZ, ALPL, CDKL2, CCNO, ADGRF1, CSPG5, TRPM8, SLC26A1, ZC3H12A, CP, HK2, CLSTN3, GCNT4, DDX60, RBP2, EPHA4, MNDA, MAP3K1, CD3E, OASL, CRACDL, B3GNT4, RIC3, PPP1R1A, NPTXR, TLX3, TRPV5, BMPR1B, PPM1J, AGFG2, IGSF9, PAPPA, IDO1, SLC9A3, BCAN, INTS6L, FOXS1, CIMIP2B, BOK, BDKRB2, COL3A1, ZNF185, RAB27B, ARL15, TCP11L2, SPATA2L, NHSL2, RNF183, THBD, TXNIP, TNFSF13B, IFI35, IRAK2, IL10RB, ABCC8, KCNN2, ISG15, SMYD2, CTSO, PCSK1N, CHST4, PPARGC1A, TUBA8, LOXL3, DDIT4, TRIM38, SH2D5, KRT23, CPA5, CHCHD10, PNPLA3, DGKB, ACSS1, RASL11A, ADAMTS15, GREB1L, CLDN4, KRT18, SLC40A1, MT1A, PARP14, IFI44, SH3BGRL2, EGFL6, TLN2, VASN, ETV7, SEMA6A, MYC, MT-ATP6, IL12RB1, RNF128, PDILT, AMOTL2, SYT17, FAT2, POLI, SLC7A7, VGF, LRRC24, ISLR, SAMD11, NEURL3, IL1A, ZBBX, REC8, SGPP2, CDH2, DLX1, RHEBL1, CNPPD1, ANKRD37, PREX1, ABAT, IKBKE, SARDH, LRRC23, BGN, NQO1, PAPLN, AJUBA, CBR3, CASZ1, LCA5, WNT10A, SLC28A1, MEST, PSMB10, CAPN6, NEURL1B, TAP1, IFIT2, CATSPER1, IFITM3, ADA2, CA8, DES, SLC34A1, TRANK1, ITPKB, PER3, UPB1, SLC22A2, MX1, ADAMTSL4, BAMBI, BST2, KLHL13, TGM2, METTL24, SLC15A3, PTGFR, DDO, CYP2S1, SLC25A29, HSH2D, PMFBP1, DMD, DMXL1, MX2, FGFR2, SLC52A3, MGAT4C, MT-ND6, CFAP52, DTNA, IDO2, TGIF1, TNFSF10, SCLY, CMPK2, BCL2L14, PGK1, IZUMO1, PDCD1, RSPH1, LDHC, RASSF5, PIK3AP1, LAMA3, MAP1A, GPAT3, IER3, RCSD1, C9orf152, TMEM45A, COL1A2, SLC47A2, HDC, BCL2L15, PADI1, EYA1, SLC2A4RG, CBFA2T3, GMPR, BNC1, TSPAN9, MAP2K6, WSB1, P4HA2, DMC1, PARM1, ARSK, FGF18, IL16, GPNMB, LHFPL2, ENTPD1, ZBP1, ROBO3, B3GNT2, COL17A1, TLR4, RGS17, C3, SEMA7A, ABCC6, SERPINE1, DUSP4, TLL2, ANKRD50, FAT4, MARCHF8, KIF17, THSD4, PITPNM3, CHAC1, PROC, ZNF3, ANKRD35, EVA1C, PLEKHG6, DACT3, FAS, FGD4, MRPL57, TPD52L1, MYCL, KHNYN, PMAIP1, CYP1A1, YBX2, CD86, TMPRSS2, PFKFB3, OTULIN, LPIN2, COBLL1, TXNRD1, ESRP2, TRIM50, STAC2, C3orf70, SUSD2, ATP9A, DLGAP1, FCRLB, RAB11FIP3, CHRDL1, PLEKHA4, STRA6, MAP4K1, KCNJ16, PSMB9, TRIM46, SLC44A5, TGM1, IRS1, MAOA, HSBP1L1, CDHR2, PLA2G4A, ACER2, TDRD7, DYDC1, ZNF532, TTC13, FLRT2, GAL3ST3, GPR4, RNF39, SLC16A3, CLIP3, VPS36, TOX, PTPRU, PKIA, ZNF658, BLOC1S3, NIM1K, PNPLA8, NDUFC1, GAS6, CFAP70, CFD, CDH16, SNAPC1, CTDSPL, KAT2B, ATP2A3, FGFBP3, ENC1, NETO2, ARHGAP30, TF, MARCKSL1, SLC39A8, GCLC, MYO1B, SLC34A2, LY6D, NXPE3, TIPARP, FGR, TLCD2, ZNF385C, DLEC1, CELSR3, NCKAP5L, TRIM22, OCA2, DLC1, SPATA16, CTSC, TRIML2, SERTAD4, APOLD1, IL18, SELENOP, PRKAR2B, BCAT1, MFSD6, HOGA1, NUPR1, ABCG1, PSD2, DTX3L, FBXL16, SLC60A1, SLC6A9, ESS2, MAP7, YPEL2, CA13, IL13RA1, DNAH2, COL11A1, SLC13A2, KDM7A, SGSM1, ACAP1, FBXO39, BHLHE40, PSMB8, DIRAS3, C2, C6orf52, ECM1, FGF11, CLIP1, ERO1A, SGMS1, SLC15A2, GABRP, RIMKLA, IFI44L, ALOX5, TULP2, GPRIN1, FAM237B, FAM171B, PRSS56, FBXL20, COL4A5, AKAP7, ANKRD24, RAB11FIP5, SYCP2, RUNDC3B, HES4, PLAUR, SLC17A3, SETD9, SNRK, RGS14, RCN3, UAP1, CD300C, PALM2AKAP2, TACSTD2, PKNOX2, SCEL, CUX2, IL1RAP, RIGI, GADD45A, CST6, KLK12, C2orf72, PCED1B, CD53, KCP, FOXO1, GBA3, NR1H4, EXOC3L4, KLHL8, NID1, BATF3, PPP1R3B, ADAMTS14, KITLG, MAST1, PPP4R4, FAM222A, COX8A, ATP8B1, BTG2, NCF2, IGSF11, COL1A1, JAKMIP1, HERC5, DNAH3, COL4A4, TMEM207, SPARC, MISP, HMGCS1, MMP7, GM2A, SLCO2A1, ECHDC2, OSR2, SPART, GJB3, PTPRQ, EVA1B, OAS2, PLA1A, DSEL, PHYKPL, PLAU, MT-ND5, DOCK3, FSD1, SERPINE2, SLC11A2, STARD8, DEGS2, S100A8, FGF21, APOA4, PARP12, KLF12, FAIM2, SLC10A2, UNC93A, ADAM11, ATP6V0D2, RORA, STRIP2, DLG4, TENT5B, WWC1, MSRA, IRF1, MAFF, MT-ND1, SLIT3, ESRRG, EHF, NXPH3, RNF125, PIK3R5, PCYT1B, GLOD5, SLC38A3, DUSP15, DDC, S100A10, CCL5, TUBB4A, SGCZ, APOB, GNB3, EGF, GRHL1, MYORG, FAM20A, IL22RA1, PGBD5, ALDH1B1, ZNF566, NLRP6, SLC12A1, MT-ND4L, MCF2L, EFNA1, INHBB, PRDM1, SLC1A4, MYB, BRPF3, MT-ND4, RIPK3, ZNF853, MR1, CD300LB, EMILIN1, ME1, TGFBR3, JADE1, FRK, FAM78A, PRSS35, SLC7A8, CALCR, PML, NREP, CCN1, ATP13A4, TH, C12orf57, HNF1B, TMEM178A, RAB30, NCAM1, MYOM3, FOLR2, PKHD1L1, FIBIN, REEP1, CIDEB, KREMEN2, PDGFRL, ARHGEF16, LBX1, NAXD, TPM1, GJA1, MT-CO3, DHRS9, TNN, SLC9A5, NOTCH4, MON1A, ACP5, PLD5, PCDH17, SLC25A15, TNS3, RCAN2, MT-ND3, ASNS, ALS2CL, UBA7, WNT6, HIC1, ADM, GJB1, ARG1, SLC23A3, IFNLR1, LOXHD1, ZNF697, DYRK3, SLC41A1, ERAP1, SLC24A1, ATP2B2, IFIT1, RASA3, BNIP3, LIFR, LRG1, RASSF9, BFSP1, LAMTOR3, CD19, USP18, SCN4B, THRB, NRIP1, PCK2, ATP2B3, RAPGEF3, FOXC1, NES, PSCA, ZNF580, SYT12, CLGN, HAO2, FBXO32, PLEKHS1, SRXN1, EFR3B, SAMD13, GATM, PIGR, DYNLT3, C1QC, EMP1, MTARC2, PRKD1, DYNLRB2, CAPN9, DAAM2, CCR7, TNIP3, PIM3, DIO1, LCP1, LZTS3, NMI, DNAI2, TNFSF9, ATP8B4, VILL, SLC34A3, TTLL9, ANKRD9, ADAM28, PRAG1, FAM81B, PPL, FNDC4, PTPRZ1, SOX9, SULT1C4, LYPD6, RAPGEFL1, RSAD2, XKR9, RAC2, LRP2, ID2, WNT5A, SLC7A11, RORC, TRPM5, CD82, GLI1, UBTD1, PDE2A, SCNN1A, EMILIN2, RHOBTB1, ZFAND5, CDKN1A, CCDC69, CDH13, PPP1R3G, CREB3L3, PDK1, DRC9, LBH, UCN3, THSD1, DNAI7, ELF3, PER2, C5, FAM149A, OLR1, PTPN12, HERC6, TNNI2, COL5A1, SYT11, EPB41L4A, GABRG1, ZNF704, ARHGAP44, CCN3, TSHZ1, CHRM2, VWA3A, PLA2G7, RSPH4A, SDC2, TMEM117, CASP10, ENPP1, SRGAP1, ATP10D, CCDC112, NEXMIF, IFFO2, ARMH3, UPP1, MT-CYB, SGK2, DUSP9, SLC25A11, CDH5, SAC3D1, COL4A2, PIK3R3, VSNL1, CAMK2N2, ALDOB, DHRS3, PDZK1, PLK2, RHOU, MAP3K8, PMEL, ZSCAN9, RARG, MAST4, PKIB, MT-CO2, ATP1A2, PLEKHG1, SLC36A4, CCDC89, ACACB, PALD1, ADAM12, IZUMO1R, FMO5, PGM2L1, MYO9A, SLC2A5, RAB37, CEBPB, ST6GAL1, SPPL2A, SOX6, SLC6A4, SH2D3C, TGFBI, GBE1, UBE2L6, HLA-DOB, CDON, ANGPTL4, PDE6B, FEM1A, SULF2, SLC16A12, RIMS3, SGMS2, TEF, AK5, HSD3B7, SNRPN, ABCA3, ADGRG1, C1S, FREM1, PAQR8, DNAH7, RGS9BP, ADGRG7, FTCD, CARD11, USH2A, ZAN, IFI6, RAB15, IFIT5, LRRC25, SAMD9, CADPS2, S100A9, CA11, TRPV4, PKHD1, FBP1, AEBP1, TRPV2, TMEM106A, ITPR1, CDH4, ITPKA, AGMAT, CREG1, IFIH1, FGL2, GRIP2, TP53INP2, MAP3K13
Column: ppat.1010113.s016.xlsx-File_3C_DEG3_diff_gene_0_05_1-Unnamed_13

Genes (1312): WDR74, ZFAND2B, SLC2A2, MAST1, OVOL2, CPB2, ZNF502, RAB17, FAM149A, C3, LPCAT4, DAO, APOB, CIDEB, GREB1L, ASNS, DYNLT4, NLRP3, TCTA, TRNP1, KLK12, KCNIP2, GPRIN3, KITLG, BICC1, PWP1, RORC, SRSF12, RTN2, LRRCC1, RAI14, PNP, RUFY3, PDK1, CRACR2B, PTK6, ALPL, ELFN2, CITED1, WBP1, ARHGAP24, TMPRSS2, ROBO4, KLF12, PGM2L1, MTUS1, STARD8, PEX12, MT1A, HPCAL4, NPC1L1, RTL5, CPEB3, C22orf23, DYDC2, PCDH18, CARS1, METTL24, DEGS2, FBXO32, FHAD1, UCN3, ZFP62, RSAD2, IL1A, RCHY1, SPPL2A, IGFBP2, HOXB3, ADAMTS14, LY6D, ADD3, NIPBL, ZNF713, RUNDC3A, ANKRD33B, ROPN1L, GNG3, FGR, ACBD7, GAL3ST4, PPP1R3B, FAM114A1, RCAN2, BHLHE40, CXCL14, PHYHIPL, BCL9, MAST4, PLK2, NUDT16L1, SYT12, F5, ZMYND15, MTHFD1L, MAT1A, STAP2, ETV4, SULT2A1, RASSF5, RETREG2, GULP1, CCDC28B, TUFT1, SLC7A5, VWA3B, LRRC3, WNT5A, IER2, PDE6B, ZNRF3, CIITA, CIART, FCRLB, FAT2, HCN2, NOTCH4, AMOTL2, ACAP1, KCTD15, ANO1, CASQ1, LRATD1, ADAMTS15, KIF12, PLD5, IFFO2, PXMP4, BOK, ITGA1, SLC60A1, CTF1, WNT7A, FGFR1, ELOVL3, PLA2G7, MCCD1, RAB37, DYDC1, ATP2B2, S100A8, EYA2, CBR3, VTN, ACE2, IGFBP5, TMEM117, CEMIP2, UPP1, MAP7, ATP6V0D2, LYPD6, SAC3D1, TRIB3, ADGRB1, SGMS1, SLC11A2, TGFBR3, KCNAB2, ANKRD50, AIF1, NFE2, C1orf210, RBP4, FMOD, MLLT11, GADD45B, KCP, SLC2A4RG, S100A5, SERPINE2, NIM1K, FBP1, CMPK2, NALF2, HOXD3, BACH1, ATP1A2, DMC1, CLIP3, TNFSF15, CLDN6, KIFC3, PIK3CD, SLC27A1, ENPP4, C9orf152, NCOA2, STK32B, NR4A3, NCF2, ATL1, PFKP, ATP2B3, ANGPTL4, PHLDA3, ZEB2, GLCCI1, PARM1, IMPDH1, NRP1, RGS9BP, ECM1, C11orf52, SYT17, EXOC3L4, CLGN, FFAR4, ANTXR1, TGFBI, SESTD1, PDE4D, MECOM, PPFIA3, AGFG2, CEL, CCDC80, NCAM1, HK2, RUNX1T1, MAP4K1, GBA3, CDH5, CD82, S100A9, GLOD5, C6orf52, NCOA7, LPAR5, FGF21, DENND2D, SUSD2, PHTF1, LRG1, PKHD1, FAM78A, SYT11, LRP2, ABCB6, FARP1, TET2, TLN2, FAM81A, CD5, MYORG, PTPRU, IFNL1, RND3, EDARADD, LDHC, FAIM2, SLC25A15, SNX7, FN3K, HABP2, BMAL2, SPON1, PLSCR4, PLXND1, SLC47A2, PGBD5, PCOLCE2, HMGCS1, ERO1A, SLC26A1, FIBIN, FAM222A, DNAI4, LRRC25, VASN, MEX3B, SCARF2, NAP1L5, THBD, MXD1, NHSL2, PARP15, GATM, EMILIN2, TGM1, MAP3K12, GLI1, BCL2L15, CCN2, RCOR2, RNF152, AGMAT, SLC9A5, CPEB4, AK5, GRIK5, TNFSF10, SLC34A1, SMTNL2, EPHA1, NQO1, PLOD1, ITGAM, AASS, C1QC, S100A10, GOLGA7B, NFKBIE, WWC1, PLCB1, SMURF1, DGKA, OSR1, DYNLT3, SLC16A9, STAC2, SOAT2, NYAP2, CD40, ZSCAN9, KCNQ2, NFATC4, PDE2A, NRGN, MEIG1, P4HA3, HES7, CYP2U1, FGFR4, CPA5, KCNN2, ADA, JADE1, YARS1, CCDC148, GEM, NOS2, DMD, ING3, TNNI1, PSAT1, ANKRD10, GRHL1, PLEKHO1, TSLIG3C, C12orf57, FBXL13, ELK3, SLC31A2, VPS13C, HOGA1, CCDC69, PRKAG3, TRIM38, HNF4G, FSD1, CYP7A1, SEMA6A, FBXO2, CDHR5, HIP1, RIBC1, TSPAN9, C2, NUTM1, NID1, NXPH3, AIF1L, ENC1, CYP1A1, RIPK4, ARRDC2, ACACB, ECHDC2, KIF21B, TPM2, PROC, MAPK8IP2, CNPPD1, SLC39A8, ITGA2, MNDA, PLSCR1, AJUBA, SIM1, NETO2, BPGM, MBNL2, ZNF396, OTULIN, SGCZ, PTPRQ, PLAC8, MT-CO3, NFAT5, PALD1, OTUD1, HDC, SCARB2, PRTG, GBX1, HOXB2, STYK1, LAMB1, ATP13A4, HECTD2, IFNLR1, CARNS1, SRXN1, SLC17A3, DMXL2, SLC17A2, ITPR3, MISP, RELL2, FAXDC2, CD300C, SMAD7, AFP, CALCR, CAVIN2, SLC24A1, ARG2, CDH2, ARHGAP30, DOCK7, SELENBP1, ANKS4B, IRAK3, EVA1B, ID2, SLC12A1, CLDN2, PCK1, KRT23, B3GNT7, DNAH17, RIC3, TNIP3, FFAR3, AEBP1, SSH2, MT-ND2, EPC1, TNS1, IGFBP6, MYL9, SLFN14, CARD9, PTGFR, DLGAP1, CTDSPL, TREH, TMEM116, CHRDL1, PSD2, SGSM1, IFNB1, DRC2, IL18, TRPM5, STMN3, GRIP2, PLET1, SDC1, LAMA3, OSR2, PPP3CA, MT-CO2, FAM78B, GABRB1, TSPOAP1, ACOT13, WFS1, FIGN, THBS3, C4BPA, EML2, GAB1, CLCN5, SPAG17, PTHLH, LXN, UMAD1, GJB3, RASSF6, IFIT1, SLC6A9, BCAR1, BARX2, TMEM121, DPP4, ARMH3, TOM1L2, KIF17, NUDT19, MAP2K6, FANCC, SLC25A29, MGAT4C, BIRC3, MYO9A, UNC45B, ZNF385C, RBL2, EGF, FADS3, MMP7, CCDC73, CYP2S1, WWTR1, TPD52L1, ENPP2, COL3A1, HOXB4, IGSF9, VPS36, RAB31, SAXO2, CHST4, TLCD2, CHRM2, LCN2, SH2D3C, NECTIN4, MYOM3, PYCR1, FLT3, TNC, CDH4, COL14A1, CXXC5, ALDH1B1, TMEM234, JARID2, PARP12, DIRAS3, CAPS2, COL11A1, IL27, EGLN3, B3GALT1, GGA2, NHEJ1, PLCD1, CPEB2, CLSTN3, RAB30, STAB1, CCDC89, CDKL2, SPNS3, ZBTB20, MINDY2, SNCG, LAMTOR3, SMARCD3, CARD11, NR4A2, ZC3H12A, CCNO, AFF1, TRPM8, GAS6, ZNF782, HK1, PKIB, APOA1, RSPH4A, ADD2, BTG2, GRAMD1B, DUSP28, PKDCC, MTSS1, AMN1, C1orf116, EML6, REEP1, ARHGAP33, SOX6, CD79A, SMAD9, PPP1R3C, EPHA4, ARL15, TMEM35B, B4GALNT4, CCN3, EEF1A2, ID4, HNF4A, NOXO1, COG3, MYO15A, GPRC5B, KCNJ2, CLIC5, SPART, RNF125, PAPLN, DOCK3, KRT18, LBX1, ATP2A3, PLEKHG6, MXI1, GLIS2, GTPBP4, TNS3, ITGB6, PODXL2, ARHGAP44, GPR68, ARL4A, GATA2, PRKAA1, ASB15, AS3MT, SLCO2B1, BCAS1, EPOR, PLAT, SERTAD4, ANXA13, BMPR1B, SMARCA2, ALS2CL, CEP126, NGFR, FAM91A1, BGN, SLC38A3, COL4A2, SLC7A8, MXRA8, SMYD2, ZNF570, EFNA1, DNAJC12, ASGR1, PPP1R1A, LBH, PPARGC1A, ABCA3, ACSL3, RCBTB1, RAPGEF3, C2orf72, P2RX1, MYO1B, TMPRSS11F, ANKRD44, ADAMTSL4, SLC7A11, IRX5, OCA2, SCEL, EPSTI1, ANXA9, MYB, MAPK10, TCEA2, COXFA4L2, RIPK3, SH3BP2, UPB1, CLDN4, TPK1, FAM171A2, LAMC2, PINK1, JDP2, SLC15A2, MSI2, FRMD4B, GPR4, KDM7A, DLG4, DGKB, ATF3, PLXDC2, ISG15, RAB15, FRMD1, TGIF1, LHFPL2, LRP8, RBM47, SLC9A3, CHRNB1, MT-CO1, CRY2, UPF3A, DENND1C, MAF, CA8, MMP25, CLMB, TMEM171, ARHGAP42, ALOX15, CAPSL, RBP2, TSHZ1, PITPNM3, SDCBP2, PPP1R15A, RBPMS, TINAGL1, DZIP1, LRRC8E, RAPGEFL1, MFGE8, RNF144B, SEMA3A, SEMA4C, TNNT1, SPATA16, ETV5, YBX2, DOP1B, NDUFC1, CLCA1, PLEKHS1, MICAL1, MYCL, NR2F1, FREM2, RHEBL1, CDON, ADM, FNDC4, APLN, NLRC3, FGFR2, MT-ND3, CITED2, PLAG1, WDR54, CFD, CDHR2, UAP1, COBLL1, HOMER1, SLC30A3, MKX, VGF, TP53INP2, PRICKLE2, LRRC20, RASAL1, REEP6, KANSL1L, PTPN12, SARDH, TMEM139, ADAMTS1, FBXO48, SLC7A7, PROM2, PIANP, LGR4, LZTS3, TSPYL4, BLNK, CD70, NCCRP1, DIO1, MARCHF3, SYNDIG1L, C1QL4, TLL2, TFRC, USP38, EFCAB12, EGR4, BNC2, LIPE, SLC6A4, ACP5, ESRRG, PIAS3, NAPG, CIMIP6, PIK3R3, BTN2A2, SLC46A3, MPST, BATF3, GLIPR2, ZNF3, SLC40A1, ENPP1, DOCK11, MBTD1, LPIN2, PRKD1, SNRPN, GPNMB, VILL, PLEKHH2, TENT5B, GPRC5A, USF1, PDGFRL, NES, NKX3-1, TMEM92, DNALI1, PRAM1, IDO2, WDR72, DHRS3, THBS1, NR1H4, ATG4A, RAB11FIP5, STOX2, TMEM51, SLC1A2, TRIM50, RNF128, ST6GAL1, TEF, TLE2, PCSK1N, CCDC146, EGFL6, CAPN9, FLVCR2, DCK, SRPX2, KLHDC7A, SLIT3, RARG, HOXA3, ADSS1, LIPT2, ARAP3, TPM1, GCNT1, SCNN1A, TUBB4A, FTCD, BFSP1, TGFB1, MYO5C, INKA1, FCER2, RASL11A, GAS2L3, DDC, TMEM45A, PRNP, MAP3K1, RASSF9, WNT10B, CPNE8, FGF11, FGD1, LYST, KRT8, CRYZ, SCML4, RASA3, PDZK1, ZNF483, SCG5, SOWAHA, ADGRG1, TNNI2, TERT, RNF39, COL4A5, PKIA, TRPV5, PTPN14, HSD11B1, MSRA, ADA2, NUP210L, QPCTL, TFPI2, MAGI3, DES, B4GALT6, TNN, APBB2, CHDH, FGF18, SGK2, COL1A1, PRR15L, NUDT5, CREB3L3, SPHK1, EYA1, MGLL, SLC10A2, TBC1D2B, GREM1, LDLRAD4, ZSWIM6, CLDN3, SESN3, MT-CYB, PPL, RAB7B, TLX3, ABCC2, VWA1, NFKBIA, GABRP, MT-ND4L, CEND1, RIN3, KLF5, BNC1, EGR1, SGK1, HILPDA, MMP13, KLHL13, COLEC12, TRPV2, PDGFRB, C5orf22, ITPR1, GSTA2, DYRK3, ADGRF1, PCK2, DHODH, SOWAHB, ABCC8, PLCD3, PHYKPL, SLC38A8, PNPLA3, SLC13A2, DZANK1, AMT, FREM1, TET1, SAMD13, CD74, SLC2A12, LIMK1, SLC16A3, DNAI3, ABCA13, IL10RA, MCF2L, UNC13C, ITGB8, SGPP2, RASGRP2, CCL3L1, TBC1D2, PTP4A3, ENO1, BDKRB2, KLHDC9, RYR2, NTHL1, DOCK8, WWC2, TIMP2, ROBO3, ACVR2B, TMEM145, PDCD1, PLA2G4A, BBOX1, RIMKLA, BRSK1, SLC22A2, UNC93A, CAMK2D, GNPTAB, CD3E, SSBP3, ANGPT1, SCN4B, SPARC, PER3, GALNT5, RILPL2, PTGER4, SERPING1, UBASH3B, L3MBTL3, FAT4, FOLR2, ARL4D, HNF1B, FAM20A, SRGAP1, PIP5K1C, RAB44, P2RY2, ZDHHC8, PAQR7, ZFP36, GPRASP2, PTGIR, TSPAN1, ATP6V1B1, DDO, SH3GL2, LOXHD1, GDF15, SLC3A1, HS6ST3, FAM89A, DTNA, CEP170, DAAM2, PITX2, P4HA2, ITPKB, FLRT2, BAMBI, SLC5A2, PTPN22, MT-ND6, LMTK1, TANC2, AXIN2, LDLRAP1, FOXC1, PPARG, PPIL6, COL1A2, IFNL3, MT-ND5, SLC4A4, BAZ2B, SLC1A4, MPI, PER2, FZD6, GLIS1, EPB41L4A, TBX4, COL17A1, HEATR9, CELSR3, FILIP1L, BMP4, ULBP1, SLC26A6, KCNJ16, TMEM140, LY96, ID1, DDIT4, ADAM28, RHOBTB1, WNT9A, BCAN, RCAN1, PIM3, STRIP2, TNFAIP3, SGMS2, CDA, CLDN8, TLR3, RAC2, C1orf115, IL13RA1, EVA1C, CEBPB, CALML4, USH2A, C1QTNF1, SNRK, MIER3, GDPD5, EVI5L, MORN5, TGFB3, IGSF11, ADORA2B, SPAG4, DCLK1, TGM2, S100A2, HSD3B7, TRIM46, LNPEP, CTSC, MAB21L3, GPBAR1, GNB3, PRSS16, IZUMO1R, TTC23L, POU3F3, IP6K3, CAB39L, PKHD1L1, EHF, YPEL2, CDKN1A, GBE1, NUAK2, CHAC1, TG, EPCIP, THBS2, FMNL3, EPHX3, ACSS1, ARHGEF16, LIFR, ARHGAP28, SUSD1, APOA4, NPL, CDK5, FZD1, CHAC2, SEMA3F, ADAM12, PRSS56, GRB14, NEXMIF, ABCC6, DZIP3, TGFB2, EHBP1L1, GALNT6, SLC2A5, CD53, SESN1, SORBS2, ALDOB, PPP4R4, KREMEN2, IL16, TF, HOXD4, ABAT, ZC3H12D, MYRF, NHERF4, SLC6A17, PBK, HSBP1L1, GUCY1A1, KAT2B, LAMB3, SMPDL3B, BRPF3, PPP1R3G, DRD3, MKNK2, CHCHD10, CAP2, HOXA10, SLC28A1, FOXO1, PLEKHG1, VSIG10, B3GALT6, SH2B2, TXNDC16, RNF183, SEMA6D, PIK3R5, SLC16A1, PADI1, MATK, SLC5A1, PREX1, KLK11, EGR2, INHBB, PAPPA, TFB2M, AP4S1, PARP14, CCN1, NUMBL, RPGRIP1L, FAM8A1, ALDH4A1, MAML2, RAB27B, CUX2, SELENOP, NPTXR, ALDH1L2, SHLD1, NLRP6, CD300LB, IL12RB1, CD274, FZD4, NEDD9, SCLY, S100A12, DAB2, SLC41A1, IGSF8, WNT10A, NREP, CAPN6, MTCL2, NUPR1, MT-ND1, MT-ND4, TINAG, BNIP3, IL15, DPYD, AHCTF1, LRRN3, RAB11FIP3, PFKFB3, GJB1, HYKK, SEMA6B, GLB1L, CDH13, PLXDC1, CD19, RSPH14, DRD1, SLC5A4, FGD4, PRKAR2B, RASGEF1B, DGKD, GPX3, ASS1, THRB, F12, NADK2, PDILT, SLCO2A1, JAKMIP1, APOLD1, CAMK2N2, PMEL, NFKBIZ, TYRO3, CDH16, MEIS2, ITGA3, PPM1J, GABRG1, FBXL16, TSPO2, GAL3ST3, TNRC6C, C4orf33, PGK1, TRIML2, ZBTB32, FGD3, LRFN1, NXPE3, INTU, NKAIN1, CBFA2T3, CLEC11A, MESP2, TXNRD3, MOB3B, BCAT1, MYCBPAP, FGFBP3, GAREM1, EPGN, SP9, SLC34A3, ARG1, STK39, PGBDF, SULF2, ABCA1, STRC, COL4A4, MFSD1, PCDH17, CLIC2, P3H1, VSNL1, ESRP2, SAMD11, SLCO4A1, CDS1, LMBR1L, ADAM11, SLC17A7, GJA1, MT-ATP6, IGFBP7, SLC6A12, SS18L1, ST3GAL2, ADAMTS9, FAM3D, NRIP1, CTNS, CA11, LCP1, GABRA2, RORA, TMEM151A, CP, RCN3, TMCC2
Column: ppat.1010113.s016.xlsx-File_3D_DEG4_diff_gene_0_05_1-Unnamed_13

Paper: PMC8675922
